Paper: PMC1769403
Source: Rummagene, which extracts columns of genes from supplementary tables. Genes are given as human symbols even where the study used another organism, and not in the table's order.

Column: 1471-2105-7-539.nxml--Gene
Caption: shown in Figure 2. For meningioma-specific antigens the mutual information ranges between 0.005 and 0.2**1**  Information about antigens and antigen reactivityNKTRNIT2KIAA1344c13orf24SOX2TBC1D4NSEP1CDH12FLJ10747C6orf153USP37SART1LMO3SC65TBC1D2TNKSANK2DLDMLLT4KIAA0555SFRS11NINMGEA5PC326MGEA5sMGEA11RTN4PARP1HNRPA1MOCS1KIAA0999MGEA6SWAP70ARHGAP18TNKS2RBPSUHSMARCA4CCDC2SASH1TRA1MAP4K4PAFAH1B1IGFBP5CTGFBRAPMGEA14NCOA7TPM3INAFALZc6ORF60ZBTB5C9orf112HSPCBAPLP1PRC1SNRK
Genes (48): AFDN, ANK2, APLP1, ARHGAP18, BPTF, BRAP, CCN2, CDH12, DCAF6, DLD, DPH7, HNRNPA1, HSP90AB1, IFT74, IGFBP5, INA, LMO3, MAP4K4, MIA2, MOCS1, NCOA7, NIN, NIT2, NKTR, OGA, P3H4, PAFAH1B1, PARP1, PRC1, RBPJ, RRP36, RTN4, SART1, SASH1, SMARCA4, SNRK, SOX2, SRSF11, SWAP70, TBC1D2, TBC1D4, TNKS, TNKS2, TPM3, TXNDC16, USP37, YBX1, ZBTB5
